Paper: PMC10336175
Source: Rummagene, which extracts columns of genes from supplementary tables. Genes are given as human symbols even where the study used another organism, and not in the table's order.

Column: v319.xml-Table_1-Antibody
Genes (10): FCGR3B, MRC1, CD86, SIGLEC1, FUT4, ITGAM, CD14, PTPRC, CD68, S100A1
